Paper: PMC7160105
Source: Rummagene, which extracts columns of genes from supplementary tables. Genes are given as human symbols even where the study used another organism, and not in the table's order.

Column: 41467_2020_15538_MOESM6_ESM.xlsx-Supplementary_Data_3_-_Mutation-gene_knowngene; 41467_2020_15538_MOESM6_ESM.xlsx-Supplementary_Data_3_-_Mutation-gene
Caption: of 265 cancer-related genes (Supplementary Data 2) of DNA from 41 tumor sub-regions. Of 5**3**  Supplementary Data 3
Genes (52): PDCD1 HNF1A CDK6 POTEM NRAS MN1 HELZ2 ATXN2 COL4A5 RET IFNA7 GPR143 CNTN6 CDKN2A ZFP2 MAP2K1 BRAF GAGE1 CREBBP SOX11 CDC42EP4 PTPRB WT1 RUNX2 USP12 CACNA1B KMT2A SOX3 DNM2 ADAM7 TOP1 FLT1 LETM1 FOXP2 EPHA6 MESP2 KMT2D PRPS2 COL4A1 MAML3 COL2A1 DENND4B ROBO2 HCN1 AIFM3 NSD3 POU5F1B NCOR1 ZNF554 ANK1 JAK1 RFPL4A

Column: 41467_2020_15538_MOESM7_ESM.xlsx-Supplementary_Data_4_-_DEGenes-gene
Caption: Analysis of copy number alterations (CNAs) detected across all **4**  Supplementary Data 4
Genes (30): SHOC2 ZNF22 RPS6KA6 UPF2 EPC1 LCOR SELENOM TNNT3 ABCA10 MT1B OPTN ABI1 NLRP7 FRA10AC1 RGS14 TUBB4B MPZ DCLRE1C KAT6B PFKFB3 STK32B RSU1 GABRE MUC12 PLEKHA1 BLK OLFML2A GRIP2 BEX5 RUFY2

Column: 41467_2020_15538_MOESM5_ESM.xlsx-Supplementary_Data_2_-_Genes_on-Gene
Caption: treatment (“on-PD-1 inhibitor” tumor), we performed deep targeted DNA sequencing for a panel of **2**  Supplementary Data 2
Genes (256): ERCC4 SMC1A TSC2 SDHB SETBP1 CARD11 MST1R CD79A ESR1 CYLD KDM5C CDKN2A NOTCH1 SRC NOTCH3 TNFAIP3 FGFR4 TGFBR1 FADD IL7R PHF6 CSF1R VHL SRSF2 CDC27 MDM2 NRAS LRP1B ACVR2A PMS2 ROS1 XPO1 NBN EPHA2 NTRK1 NKX2-1 CDK6 MED12 PIK3CA RET NF2 PALB2 PPP1R3A TERT ABL1 MYD88 SDHD CCND1 IDH1 ATR SMC3 FGFR1 ERCC3 JAK3 BCL11A FLT3 BRCA2 EZH2 MTOR ZRSR2 ARAF BCOR AJUBA KRAS TSHR ERBB2 NF1 CHEK2 BRAF SMAD3 AKT1 CTNNB1 NPM1 GNA11 NTRK3 SF3B1 DDR2 MST1 RPS6KB1 STK11 SOCS1 H3-3A PIK3CG MAP2K1 KDR RAD51C FLT4 FANCD2 TGFBR2 TOP2A NSD1 KMT2C CEBPA DAXX ASXL1 CD79B CREBBP PBRM1 RUNX1T1 H3C2 PPM1D ERBB3 MPL SDHC RUNX1 POLE PDGFRB SMARCB1 WT1 EPHA5 PREX2 FBXW7 FANCA TNF SMO TOP1 BCL2 CBL KDM6A MAP2K2 PLCG1 SETD2 TSC1 NOTCH4 AXIN1 RICTOR MAP2K4 MET IGF1R SPOP FGFR3 MAP3K4 PTEN AKT2 JAK1 B2M FLT1 DDX3X RB1 CIC FTO CDH1 SUFU PDGFRA FH KMT2A PDCD1 GABRA6 HRAS ARID2 MAPK1 PPP2R1A AR SPEN CDKN1B FOXA1 RPTOR CCND3 KEAP1 GSK3B JAK2 ALK MEN1 RAD51 MSH6 BAP1 ABL2 PTCH1 SOS1 SMARCD1 BRCA1 CTCF COL2A1 ATM ERCC5 HSP90AB1 BTK RNF43 CDK12 MITF GNAQ EP300 RARA CHEK1 HNF1A CTLA4 ACVR1B FGFR2 GATA3 PTPN11 AXIN2 AMER1 SMAD2 PAX5 MAP3K1 CCNE1 RAF1 WHR1 NOTCH2 AURKB NSD3 PTPRB DNMT3A DICER1 CDKN2C ERCC2 MSH2 PIK3R1 ARID1A PRDM1 SMARCA2 NCOR1 EPCAM MUTYH AKT3 HLA-A KIT TET2 MLH1 AXL CYP2C19 SMAD4 CDK4 TBX3 APC SYK BIRC2 AURKA IDH2 STAT3 FOXL2 SOX9 ARID1B GNAS TP53 ATRX H3-3B RAC1 GATA1 ERBB4 MCL1 GATA2 ELF3 CDC73 U2AF1 NFE2L2 SMARCA4 PRG4 ETV1 STAG2 EPHA3 CASP8 VEGFA EGFR MAP3K13 CCND2

Column: 41467_2020_15538_MOESM10_ESM.xlsx-Supplementary_Data_7_-_Neutroph-CibersortMarkers
Caption: the observation of decreased ESTIMATE immune scores in regions with subclonal gain of chromosome **7**  Supplementary Data 7
Genes (59): MNDA STEAP4 QPCT AQP9 P2RY14 APOBEC3A TLR2 AIF1 CREB5 LST1 MXD1 MGAM HAL IGSF6 FPR2 CCR3 ADGRE3 INKA2 LILRB2 BTNL8 IL18RAP S100A12 VNN1 FPR1 CAMP TREML2 CEACAM3 CSF3R MEFV MAK CFP ADGRG3 CDA CHST15 TNFAIP6 P2RY13 DPEP2 VNN2 C5AR1 NFE2 CXCR2 HSPA6 PADI4 TNFRSF10C FCGR3B FFAR2 REPS2 TREM1 NCF2 ADGRE2 CHI3L1 CXCR1 CLC TLR8 MMP25 PLEKHG3 LILRA2 PGLYRP1 CASP5

Column: 41467_2020_15538_MOESM10_ESM.xlsx-Supplementary_Data_7_-_Neutroph-MCPCounterMarkers
Caption: the observation of decreased ESTIMATE immune scores in regions with subclonal gain of chromosome **7**  Supplementary Data 7
Genes (46): ORM1 CEACAM3 REPS2 CLEC7A ARHGAP26 KIF13A ABTB1 NHSL2 CXCR1 NATD1 DOCK5 CSF3R TLE3 TECPR2 MEGF9 CYP4F3 STEAP4 LRRC4 PLIN5 TNFRSF10C ALPL BTNL8 SLC26A8 BEST1 SLC25A37 PHOSPHO1 PI3 PROK2 LRG1 KCNJ15 CMTM2 FPR1 DGAT2 IRAK3 CA4 DHX34 SLC12A6 FCGR3B ABHD5 SKAP2 TGM3 PLXNC1 NPL CXCR2 FCAR HAL

Column: 41467_2020_15538_MOESM11_ESM.xlsx-GO-0042119_neut-activation-SYMBOL
Caption: decreased ESTIMATE immune scores in regions with subclonal gain of chromosome 7 (p = 0.01**8**)  Supplementary Data 8
Genes (495): TICAM2 CTSD CANT1 TTR KRT1 DIAPH1 ARG1 PSEN1 CEACAM6 LAMTOR2 S100A11 SLC44A2 MCEMP1 CD47 ITGAL BIN2 LTF PSMD7 TRPM2 ATP6V0C ATAD3B NFASC DNAJC3 ANXA3 CALML5 EPX FAF2 PA2G4 CCT8 DEFA1 BPI CR1 ITGAM MGAM CD93 PSMD11 ELANE RNASE3 CD33 TBC1D10C TUBB4B DEFA4 ACAA1 PRSS2 RHOG LILRB3 STXBP3 XRCC6 MAN2B1 RAB5C RAB9B SLC15A4 PSMD2 HEXB ADAM10 SIGLEC5 HMOX2 MVP PREX1 XRCC5 CEACAM1 QSOX1 GALNS SIRPB1 VCP ARHGAP45 AP2A2 PADI2 IL18RAP DNAJC13 ALOX5 STBD1 PSMD6 DPP7 SIRPA DGAT1 SLCO4C1 ITGAX DDX3X CHRNB4 RAP1A CSTB RAB3A CAT HLA-B APRT ATG7 FRK CMTM6 PTGES2 TNFAIP6 GRN PSMA2 CCT2 GPR84 NME2 ATP8B4 MME PSMB7 SNAP29 AOC1 DERA CAP1 SYNGR1 DSP B4GALT1 TIMP2 CHI3L1 LGALS3 TCIRG1 CXCL8 RAB27A PTPRN2 ANPEP LILRA3 RAB3D STING1 F2RL1 CLEC5A SRP14 PTPRJ VAPA SIGLEC14 PSMD12 KMT2E IL18 ARPC5 ALDOA SERPINA3 NRAS CHIT1 HPSE TUBB DYNLL1 PRKCD COPB1 SIGLEC9 GLIPR1 DYNC1H1 PGM2 DNAJC5 PKP1 NFKB1 PLD1 LAMTOR3 IL15 SERPINB3 PLAU PIGR UBR4 FCAR CD55 ATP6V1D LAIR1 TRAPPC1 PTAFR FCN1 ARHGAP9 MMP8 RHOA DNASE1 SDCBP STK10 CD14 AMPD3 GSN PTPRB ACTR10 C3AR1 APAF1 STXBP2 SERPINB6 RAB10 LCN2 ACTR2 HSPA6 DSN1 CTSB FRMPD3 ATP11A RNASE2 HSPA1B CXCR1 S100A8 VNN1 SYK CXCR2 RAB44 CLEC4C MMP9 OSTF1 TSPAN14 PRDX4 P2RX1 FLG2 RAB5B CRACR2A TMEM63A NHLRC3 SLC2A3 TMC6 PLAUR HMGB1 S100A7 PRTN3 FUCA1 RAB31 RAB37 IGF2R CAMP OSCAR TOM1 ITGAV MAPK14 CFP PGM1 LTA4H SURF4 PKM PPIE CYB5R3 VAT1 HSPA8 PSMC2 CXCL1 HEBP2 TMT1A CST3 PLEKHO2 S100A9 HP C3 DSC1 S100P BRI3 HGSNAT SCAMP1 PSMD3 RAB4B LRG1 SERPINB12 FCGR3B LAMP1 PYGB CPPED1 ARMC8 ALAD CAB39 ATP11B CDA PSMB1 MIF B2M IQGAP1 PSMC3 RAC1 PNP CCL5 COMMD3 TYROBP BST2 GSDMD SELL TNFRSF1B CD36 CFD CD63 PECAM1 A1BG LILRB2 ARSB ADGRG3 LRRC7 VCL C6orf120 IST1 FOLR3 COTL1 PSMD14 CYBB NAPRT CTSA CPNE1 ATP6AP2 RAB6A GAA PPBP HSP90AB1 HFE HRNR GYG1 FGR CAND1 ORMDL3 DNASE1L1 SVIP TMEM179B ADA2 HSPA1A PTX3 IMPDH2 IMPDH1 CDK13 CD58 EEF1A1 CXCL6 IRAG2 GSTP1 FCGR2A ENPP4 GNS CKAP4 MLEC ITGB2 ROCK1 PLAC8 RAP2C FUCA2 PRDX6 DSG1 PDXK PDAP1 ADAM8 LYZ EEF2 NIT2 ALDH3B1 MGST1 HLA-C FTL NFAM1 RAP1B MAGT1 GHDC RNASET2 PAFAH1B2 MANBA GLA FGL2 MS4A3 RETN OLFM4 NDUFC2 NCKAP1L TMBIM1 KPNB1 HUWE1 ORM1 CEP290 PGAM1 CRISP3 MOSPD2 UNC13D PSAP PGLYRP1 TCN1 PSMA5 PTPRC GM2A STOM KCNAB2 SPTAN1 CTSZ TLR2 DYNLT1 VPS35L DYNC1LI1 CTSS LPCAT1 DOK3 CEACAM3 HK3 ARL8A YPEL5 ILF2 S100A12 OLR1 ABCA13 CDC50A ACLY CD44 GPI CEACAM8 AGL LAMTOR1 ACTR1B COMMD9 CD68 DEGS1 HSP90AA1 PRCP PSMD1 FPR1 JUP NEU1 CTSG CYSTM1 ACP3 TOLLIP IQGAP2 PYGL CSNK2B C1orf35 SERPINB1 ATP8A1 ERP44 MPO CD300A HVCN1 NPC2 LILRA2 CYFIP1 FCER1G CAPN1 SERPINB10 MMP25 CPNE3 VAMP8 PGRMC1 DBNL GUSB CLEC12A CLEC4D RAB14 PPIA C5AR1 AZU1 GDI2 ATP6V0A1 IDH1 AP1M1 FABP5 CD53 RAB24 PRSS3 ANO6 GGH RAP2B PSMD13 PYCARD QPCT CD177 NBEAL2 GMFG RAB18 AGPAT2 BST1 CTSH CD59 SLC2A5 TARM1 ADGRE3 AGA DDOST FTH1 PFKL KCMF1 AHSG NCSTN CTSC APEH MNDA GLB1 MAPK1 STK11IP PRG3 TXNDC5 PRG2 SNAP23 SLC27A2 CRISPLD2 GOLGA7 VAMP7 FPR2 RHOF SLPI HBB VAMP2 SLC11A1 LAMP2 CYBA CNN2 GCA RAB7A ORM2 PTPN6 SNAP25 ASAH1 CREG1 DOCK2 ANXA2 SERPINA1 ALDOC DNASE1L3 ARSA

Column: 41467_2020_15538_MOESM11_ESM.xlsx-GO-0043312_neut-degran-SYMBOL
Caption: decreased ESTIMATE immune scores in regions with subclonal gain of chromosome 7 (p = 0.01**8**)  Supplementary Data 8
Genes (482): PADI2 ARHGAP45 C3 NDUFC2 CYFIP1 ARSB PRTN3 EPX GALNS CLEC4D CEACAM3 RNASE3 LRG1 ITGAL PTPRJ PRG3 TBC1D10C ARG1 AGPAT2 CCT8 S100A12 C1orf35 QPCT NIT2 FTL CD300A STING1 NPC2 DSP PYCARD PTPRB RAB10 CTSG PNP MVP B2M CHI3L1 NCSTN PGM2 CEACAM1 CTSS DSG1 HP RHOA AP1M1 GOLGA7 APEH ARMC8 ERP44 HRNR CEACAM8 GUSB IST1 FRMPD3 CLEC5A GYG1 PSMD12 CPNE1 XRCC6 GCA PIGR ACAA1 ARPC5 TTR S100A9 SRP14 HSPA1A GLB1 PSMA2 CFD MAPK1 DDOST HMGB1 ADGRE3 SERPINB12 SERPINB1 ALDOA ACTR1B PSMA5 IQGAP2 SIGLEC14 SNAP29 PA2G4 DSC1 PLAC8 TUBB PLAU DBNL SELL C3AR1 DOK3 PSMD11 AZU1 GLA FUCA1 PSMD13 OLR1 DSN1 EEF2 TMC6 BST1 LYZ TLR2 ATP11A PPIE PSMD2 MGST1 MLEC ALDOC IMPDH2 GNS RAP1A PRDX4 DIAPH1 TNFAIP6 TRPM2 CR1 MME STXBP3 GM2A ATP6V1D SLPI HPSE LAMP2 FUCA2 SLC11A1 CST3 VNN1 CDA HSP90AB1 COTL1 PTPRC ARSA DNASE1L1 KCMF1 A1BG ATP11B C5AR1 HUWE1 CKAP4 HSPA8 RHOG OSTF1 ELANE NCKAP1L UNC13D S100A11 KCNAB2 LTA4H PYGL HVCN1 CD55 CD59 DEFA1 ASAH1 SERPINA1 NRAS DNAJC3 CHIT1 GSTP1 VCL LILRB2 RAP2C COMMD9 LTF CNN2 DEFA4 PFKL PGRMC1 HLA-B DGAT1 PSMD3 SLC15A4 TMT1A BRI3 CD47 ACP3 DNAJC13 ANXA2 CD33 ITGB2 CALML5 CD44 ATP6AP2 MMP25 CDC50A APRT CD53 PYGB SURF4 ALDH3B1 AMPD3 GPR84 RAB44 LAMTOR3 CXCR2 NFAM1 LGALS3 FTH1 HSPA6 B4GALT1 COMMD3 RAB31 CSNK2B KRT1 SNAP23 RAB37 ARHGAP9 STOM S100A8 CAB39 IQGAP1 STK10 CYBA VAT1 AP2A2 CXCL1 FCGR3B TXNDC5 TOM1 NHLRC3 CRISPLD2 HGSNAT ALAD PLD1 TSPAN14 OSCAR TIMP2 CD93 IMPDH1 HFE PPBP HBB RAB18 CYSTM1 SERPINB3 NME2 CD63 FGR PRKCD NFKB1 DNAJC5 JUP S100P HMOX2 CLEC4C CAND1 RHOF SERPINA3 DYNC1LI1 CAT CDK13 PSMD14 ANO6 EEF1A1 MS4A3 MOSPD2 C6orf120 PPIA PRDX6 CD68 TICAM2 GPI FCGR2A CAMP TYROBP ANXA3 SVIP ORMDL3 RAB3D DEGS1 FPR2 CD177 UBR4 CPPED1 PSMD1 HEXB TARM1 PSEN1 SIRPA ROCK1 RAB27A CRISP3 CCT2 GHDC SCAMP1 COPB1 NAPRT LILRA3 ENPP4 QSOX1 CTSD VAMP7 LRRC7 ITGAV ARL8A CEACAM6 IGF2R BIN2 MCEMP1 GLIPR1 MAN2B1 TMEM63A RETN FLG2 ATP8B4 PLAUR PTGES2 VAMP2 LCN2 LAMP1 CMTM6 CTSA RAB7A STBD1 RAP2B PRG2 CEP290 TUBB4B BPI ATP6V0C PAFAH1B2 RAP1B PGM1 BST2 ITGAM TOLLIP CTSB ADAM8 FPR1 AOC1 PSMC2 MIF SLC27A2 KPNB1 FOLR3 DPP7 LAIR1 YPEL5 CD14 P2RX1 CFP GSDMD TCN1 MMP9 PKM RAB14 GGH LILRB3 ATP6V0A1 ORM2 PSMD6 SERPINB6 PECAM1 RNASE2 MPO DYNLT1 PGAM1 HSPA1B APAF1 DOCK2 CTSC GSN VAPA IDH1 TNFRSF1B TMBIM1 LAMTOR1 ADA2 FCER1G SERPINB10 ABCA13 PRSS2 FCN1 IRAG2 SIGLEC5 ANPEP SDCBP CPNE3 FAF2 RAB3A CYB5R3 MGAM TMEM179B PGLYRP1 CYBB RAB4B PTPN6 FRK SIGLEC9 ALOX5 PSMB1 MAPK14 PSAP AGL SLC44A2 PKP1 DYNC1H1 PSMD7 PSMB7 ILF2 GRN TRAPPC1 FGL2 DYNLL1 FABP5 CAP1 AHSG RAB24 NBEAL2 RAB6A SYNGR1 AGA SLC2A5 RNASET2 XRCC5 PSMC3 MNDA RAB9B HK3 SIRPB1 CD36 HLA-C SNAP25 S100A7 CD58 PDXK VPS35L CAPN1 MMP8 ACLY MAGT1 GDI2 CHRNB4 RAB5C DDX3X ADAM10 MANBA ATG7 OLFM4 HSP90AA1 NFASC RAC1 DERA SLCO4C1 HEBP2 PDAP1 CREG1 VCP PRSS3 FCAR ORM1 CSTB SLC2A3 CRACR2A CTSZ CANT1 PRCP GMFG STXBP2 ADGRG3 PLEKHO2 LPCAT1 CTSH CLEC12A ITGAX ATAD3B ATP8A1 PTAFR LAMTOR2 ACTR10 TCIRG1 PTX3 SPTAN1 GAA VAMP8 NEU1 PTPRN2 RAB5B ACTR2 CXCR1 STK11IP

Column: 41467_2020_15538_MOESM11_ESM.xlsx-GO-0043313_reg-neut-degran-SYMBOL
Caption: decreased ESTIMATE immune scores in regions with subclonal gain of chromosome 7 (p = 0.01**8**)  Supplementary Data 8
Genes (8): PTAFR ABR SYK CD177 ITGB2 ITGAM PRAM1 BCR

Column: 41467_2020_15538_MOESM11_ESM.xlsx-GO-1902564_neg-reg-neut-activat-SYMBOL
Caption: decreased ESTIMATE immune scores in regions with subclonal gain of chromosome 7 (p = 0.01**8**)  Supplementary Data 8
Genes (5): GRN FCGR2B BCR CD300A ABR
